Paper: PMC11209966
Gene lists read by software from the paper's tables and supplementary files (Rummagene). Names were converted to human gene symbols, whatever the organism studied; row order is not kept.

Column: 12864_2024_10556_MOESM14_ESM.xlsx-Table_S8-Unnamed_3
Genes (392): AAAS, ABI1, ABI2, ACACA, ACAD9, ACAP2, ACSL1, ACSL6, ACTR2, ADD2, ADGRE5, AFF2, AGFG1, AGK, AGO2, AGTPBP1, AICDA, AMPD2, ANK1, ANLN, ANTXR2, AP2A1, ARID4B, ARMC8, ASAP1, ASPH, ASPM, ASXL1, ATG16L1, ATP7A, ATP8A1, ATPSCKMT, ATXN2, ATXN3, BABAM1, BANK1, BCL9L, BLNK, BTN3A1, BTRC, C2CD5, CAMKK2, CAMSAP1, CAPN10, CAPRIN2, CASK, CASP12, CCAR1, CCDC149, CCT4, CDCA2, CDH26, CDK19, CDK2, CDK5RAP2, CDYL, CEP20, CEP290, CEP350, CEP70, CFDP1, CHAF1B, CHFR, CHN2, CIC, CLEC4G, CLK3, CLMN, CLNS1A, CLSTN3, CLTCL1, CLU, COQ6, CORO1A, COX8A, CPEB4, CRIPT, CSDE1, CSNK1G1, CTNND1, CUL4B, DCAF12, DCTN2, DDX5, DEK, DET1, DGCR2, DGKH, DLG3, DNAAF5, DNAJC2, DNM1, DNM1L, DNM3, DSC2, DSC3, DSP, DST, DYSF, ECSIT, EEF1D, EIF5A, EPS15, EPS15L1, ERBIN, ERI3, ERLEC1, ETS1, EWSR1, EXOSC3, FAM13A, FASTKD1, FBXO10, FCGR2B, FCHSD1, FDXR, FGD4, FHDC1, FKTN, FLNB, FNBP1, FNDC3A, FOXP1, FRMD4A, FSD1L, GAPVD1, GATA2, GOLGA2, GOLGA4, GSN, GSR, GSTK1, GSTP1, HERC6, HLA-DQA1, HNRNPM, HNRNPR, HP, HSPA4L, IDH3G, IFI16, IFT122, IFT38, IKZF1, IL17RA, IPCEF1, IQGAP1, IST1, ITGAL, ITPR1, ITSN1, KANSL1, KCNQ5, KCTD17, KDM3B, KDM7A, KIAA0232, KIAA0930, KIF16B, KIZ, KLF11, LCN2, LDB2, LILRA2, LIN54, LRCH3, LRRFIP1, LST1, MACF1, MACROH2A1, MANBA, MAP2K4, MAP2K5, MAP3K9, MAP4K4, MARK2, MARK3, MBNL1, MBNL2, MCTP1, MDM2, MEAF6, MED14, MED6, MED8, MEF2C, MEI1, MIA2, MICAL3, MINK1, MLLT3, MMAA, MMP8, MPI, MRNIP, MST1R, MTA1, MTHFD1L, MTHFD2, N4BP2L2, NAIP, NARF, NCOR2, NDRG3, NDST1, NDUFA10, NEK10, NEXN, NFATC2, NFYC, NHSL2, NLE1, NOL10, NOSTRIN, NPEPPS, NPL, NSMF, NUCB2, NUP210, NUP62, NUP98, OSBPL9, OXR1, P3H1, PACS2, PALM2AKAP2, PATJ, PBRM1, PCDHGC5, PDE4A, PDE4D, PDK1, PDLIM7, PGA4, PGK1, PHACTR4, PHTF1, PHTF2, PIBF1, PIK3C2A, PIK3CA, PIP5K1A, PITPNB, PKP4, PLCL1, PLEKHA1, PLEKHB2, PLEKHM2, PNISR, POC5, POGZ, POLB, POLDIP2, POMGNT1, POU6F1, PPM1A, PPP1R12B, PPP3CB, PRKD3, PRRC2B, PSMA6, PTK2, PTK2B, PXK, R3HCC1L, RAF1, RALGPS1, RANBP2, RAPGEF1, RBM15, RBPJ, RELB, REPS2, RFX3, RHOT1, RNF145, RNF166, RNF2, RNF214, RNF40, RORA, RPS23, RPS6KA4, RUBCN, RWDD2A, SACS, SAP130, SEC11A, SEC16A, SEC61A1, SENP7, SERPINB6, SETDB1, SFI1, SFR1, SGK1, SHISA5, SIDT1, SIPA1L2, SLC18A2, SLC25A25, SLC25A29, SLC29A1, SLC38A1, SLC38A9, SLC3A2, SLC4A7, SLC7A7, SLC9A8, SLCO3A1, SLMAP, SLTM, SMARCC1, SMG7, SMN1, SNX12, SOS1, SOS2, SP2, SPG21, SPPL2A, SREBF1, SRP72, SRRM2, SSH2, STK4, STRAP, STX3, SUPT5H, SYK, SYNE1, TADA3, TBC1D14, TBC1D20, TBC1D9, TBC1D9B, TERF1, TEX14, TGFBR1, THOC2, TIAM1, TLE4, TLN1, TMBIM6, TMEM237, TMTC4, TNFRSF10B, TNPO3, TRIM37, TRIOBP, TSPAN2, TSPOAP1, TTF1, TTLL4, TUBA1A, TUBG1, TUBGCP2, TUFT1, TXNRD1, UBAP2L, UBE2B, UBR1, UNG, USP25, USP39, USP47, UTRN, VPS8, WDR20, WRAP53, WWOX, YWHAZ, ZBTB14, ZC3H14, ZDHHC16, ZDHHC8, ZFAT, ZMYND8, ZNF155, ZNF207, ZNF217, ZNF227, ZNF263, ZNF384, ZNF451, ZNF493, ZNF559, ZNF562, ZNF608, ZNF615, ZNF777, ZNF780B

Column: 12864_2024_10556_MOESM16_ESM.xlsx-Table_S10-Unnamed_1
Genes (796): A1BG, A2M, ABCG2, ABRACL, ACAT2, ACE, ACTA2, ACTG1, ACTN1, ACTN4, ACTR2, ACTR3, ACY1, ADAMDEC1, ADAMTS13, ADAMTSL2, ADD1, ADGRF5, ADGRG6, ADGRL4, ADIPOQ, AFM, AGA, AGT, AHCY, AHSG, AHSP, AKAP12, AKR1A1, AKR1B1, ALB, ALCAM, ALDH1A1, ALDOA, ALDOC, ALOX15, AMY2B, ANG, ANGPTL3, ANPEP, ANXA2, ANXA5, AOC1, AOC3, APCS, APMAP, APOA1, APOA2, APOA4, APOB, APOC2, APOC3, APOD, APOE, APOM, APP, ARCN1, ARHGAP1, ARHGAP18, ARHGAP25, ARHGAP45, ARHGDIA, ARHGDIB, ARL8A, ARPC1B, ARPC2, ARPC3, ARPC4, ARPC5, ART4, ASAH1, ASAP2, ASL, ATIC, ATRN, AXL, AZGP1, B3GNT2, B3GNT8, B4GALT1, B4GAT1, BASP1, BCAM, BCHE, BIN1, BIN2, BLMH, BLVRA, BLVRB, BPGM, C1QB, C1QC, C1QTNF3, C1R, C1RL, C1S, C2, C3, C4A, C4B, C4BPB, C5, C6, C7, C8A, C8B, C8G, C9, CA1, CA13, CA2, CACNA2D1, CACNA2D2, CACYBP, CADM1, CALD1, CALM2, CALML3, CALR, CALU, CAMP, CAND1, CAP1, CAPN1, CAPN2, CAPZA1, CAPZA2, CAPZB, CAST, CAT, CAVIN2, CBR1, CCN2, CCT3, CD177, CD209, CD44, CD55, CD59, CD5L, CD84, CD9, CD93, CDC37, CDC42, CDH1, CDH13, CDH5, CDS2, CES2, CFB, CFD, CFH, CFHR4, CFHR5, CFI, CFL1, CFP, CHAD, CHGA, CHGB, CHI3L1, CHL1, CHMP5, CHORDC1, CILP, CILP2, CKM, CLCA1, CLEC3B, CLIC1, CLIP2, CLSTN1, CLU, CMBL, CMPK1, CNDP1, CNN2, CNTN1, COL12A1, COL18A1, COL1A1, COL1A2, COL5A1, COL6A2, COL6A3, COLEC10, COLEC11, COMP, COPE, CORO1A, CORO1B, CORO1C, COTL1, CP, CPN1, CPN2, CPQ, CR1, CR1L, CR2, CRISP3, CRKL, CRP, CRYL1, CS, CSF1, CSF1R, CSH1, CSHL1, CSK, CSPG4, CSRP1, CST3, CST6, CSTB, CTSA, CTSB, CTSC, CTSF, CTSH, CTSS, CTSZ, CTTN, CUL3, CYRIB, CZIB, DAAM1, DAG1, DBI, DBN1, DCTN1, DCTN2, DDB1, DDC, DGKE, DIAPH1, DKK3, DMBT1, DMKN, DNASE1, DNM1, DPEP2, DPP3, DPP4, DPP7, DSC1, DSC2, DSC3, DSG1, DSP, DSTN, DUSP3, DYNLL2, ECI1, ECM1, EEF1D, EEF1G, EEF2, EFEMP1, EFHD2, EFNB1, EGFR, EHD1, EHD3, EIF2S1, EIF3A, EIF4A1, EIF4G1, EIF5A, ELANE, EML2, ENDOD1, ENO1, ENPEP, ENPP2, ERAP1, ERP29, ERP44, ERVMER34-1, ESAM, ESD, EXTL2, F11, F12, F13A1, F13B, F2, F5, F8, FABP1, FABP4, FABP5, FAM107B, FAM20C, FAP, FBLN1, FBN1, FBP1, FBXO7, FCGBP, FCN2, FCN3, FETUB, FGA, FGB, FGFR1, FGL2, FHL1, FKBP2, FLNA, FLT4, FN1, FSTL1, G6PD, GALNS, GALNT1, GALNT2, GANAB, GAPDH, GAS6, GBE1, GC, GDI1, GDI2, GGH, GKN1, GLG1, GLO1, GLOD4, GLRX, GLUD1, GNPDA1, GNPTG, GOLM1, GP1BA, GP6, GPLD1, GPX1, GPX3, GRAP2, GRB2, GRN, GSN, GSR, GSS, GSTM2, GSTM5, GSTO1, GXYLT1, H6PD, HABP2, HARS1, HBA1, HBB, HBE1, HEG1, HEPH, HEXA, HEXB, HGFAC, HGS, HMCN2, HNRNPF, HOOK3, HP, HPCAL1, HPD, HPRT1, HPX, HRG, HSP90AA1, HSP90AB1, HSPA1B, HSPA4, HSPA5, HSPA8, HSPB1, HSPG2, HYAL1, HYOU1, ICAM1, ICAM2, ICAM3, ICOSLG, IDE, IDH1, IGF1, IGF2, IGF2R, IGFALS, IGFBP1, IGFBP2, IGFBP3, IGFBP4, IGFBP5, IGFBP6, IGFBP7, IL1RAP, IL33R, IL6ST, ILF3, ILK, IPO9, IQGAP1, IQGAP2, ISLR, ISOC1, IST1, ITGA2, ITGA2B, ITGA6, ITGB3, ITIH1, ITIH3, ITIH4, ITLN1, JCHAIN, KALRN, KIF2A, KIT, KLC1, KNG1, KPNB1, KRT1, KRT13, KRT14, KRT2, KRT4, KRT5, KRT6A, KRT9, LALBA, LAMB1, LAMC1, LAMP1, LAP3, LASP1, LBP, LCAT, LCP1, LDHA, LEPR, LGALS1, LGALS3BP, LGALSL, LHPP, LILRA3, LMAN2, LMNB1, LNPK, LPA, LRG1, LRRC59, LRRFIP2, LRRN1, LSAMP, LSP1, LTBP1, LTF, LUM, LYN, LYZ, MAN1A1, MAN2A2, MAN2B2, MANF, MAPK1, MAPRE2, MASP1, MASP2, MAT2A, MAT2B, MB, MBL2, MCAM, MDH1, MEGF8, MERTK, MET, MILR1, MINPP1, MMP2, MMP3, MMP8, MMP9, MMRN1, MMRN2, MOGS, MPST, MRC1, MRC2, MSN, MTAP, MTHFD1, MTPN, MYDGF, MYH15, MYH9, MYL12A, MYL6, MYL9, MYLK, MYOC, NAGLU, NBL1, NCAM1, NCK2, NECTIN1, NELL2, NENF, NEO1, NEXN, NHERF1, NHLRC2, NID1, NIT2, NME2, NOTCH2, NPC2, NPEPPS, NSFL1C, NT5C3A, NT5DC1, NTM, NTRK2, NUCB1, NUDC, OAF, OGN, OIT3, OLA1, OLFM1, ORM1, OSTF1, OXR1, OXSR1, P4HB, PABPC1, PACSIN2, PAFAH1B1, PAPPA, PARK7, PCOLCE, PCSK9, PCYOX1, PDCD6, PDCD6IP, PDE5A, PDIA3, PDIA4, PDLIM1, PDLIM5, PEBP1, PEPD, PF4, PF4V1, PFKP, PFN1, PGAM1, PGD, PGK1, PGLS, PGLYRP2, PGM1, PI16, PIGR, PITHD1, PITPNB, PKHD1L1, PKM, PLA2G15, PLAUR, PLBD2, PLCB3, PLEK, PLG, PLS3, PLTP, PLXDC1, PLXNB1, PLXNB2, PLXND1, PNP, PODXL, POFUT1, PON1, POSTN, PPBP, PPIB, PPIC, PPP1CA, PPP1R14A, PPP1R7, PPP2R1A, PRCP, PRDX1, PRDX2, PRDX5, PRDX6, PREP, PRG4, PRKAR1A, PRKG1, PROC, PROS1, PRSS1, PRTN3, PRUNE1, PSMA1, PSMA3, PSMA4, PSMA5, PSMA6, PSMA7, PSMB1, PSMB3, PSMB7, PSME1, PSME2, PTGES3, PTGR1, PTMA, PTPA, PTPN11, PTPN6, PTPRC, PTPRF, PTPRG, PTPRJ, PTPRM, PYGB, PYGM, PZP, QDPR, QSOX1, QSOX2, RAB11B, RAB1A, RAB1B, RAB27B, RAB2A, RAB32, RAB5B, RAB6B, RAC1, RAD23B, RAP1B, RASGRP2, RBM23, RBP4, RECK, RELN, REXO2, RGS10, RHOA, RNASE3, RNASE4, RNASET2, RNH1, RSU1, RTN1, S100A4, S100A6, S100A7A, S100A8, S100A9, S100B, SAA1, SAA2, SBSN, SCARA5, SELENBP1, SELL, SELP, SEMA4B, SEMA4D, SEMA7A, SEPTIN2, SEPTIN7, SERPINA1, SERPINA10, SERPINA3, SERPINA6, SERPINA7, SERPINB1, SERPIND1, SERPINE2, SERPINF1, SERPINF2, SERPING1, SH3BGRL, SH3BGRL3, SHBG, SKAP2, SLA2, SLC43A3, SMPDL3A, SOD1, SOD3, SORD, SPARC, SPINK1, SPRR1A, SRC, SRGN, SRI, SSC5D, ST3GAL6, STAB1, STAM2, STK24, STMN2, STRN4, STX11, STX7, SYNCRIP, SYTL4, TAGLN2, TALDO1, TARS1, TBC1D5, TBCA, TCN2, TF, TFF2, TFRC, TGFB1, TGFBR3, TGOLN2, THBS1, THBS4, TIE1, TIMP1, TIMP2, TJP2, TKFC, TKT, TLN1, TMOD3, TNXB, TPI1, TPM1, TPM2, TPM3, TPM4, TPP2, TPT1, TRIM3, TTR, TUBA1B, TUBB1, TUBB2B, TUBB4B, TWF2, TXN, TXNDC17, TXNDC5, TXNL1, UBA1, UBA3, UBA52, UBE2D2, UBE2L3, UBE2N, UBE2O, UCHL3, UMOD, UNC13D, USO1, USP14, USP5, VAPA, VASN, VASP, VAT1, VCAM1, VCAN, VCL, VCP, VIM, VMO1, VNN1, VTN, VWF, WDR1, WIPF1, YARS1, YWHAB, YWHAE, YWHAG, YWHAH, YWHAQ, YWHAZ, ZFAND6, ZYX

Column: 12864_2024_10556_MOESM17_ESM.xlsx-Table_S11-Unnamed_2
Genes (1521): A2M, AARS1, ABCB1, ABCC1, ABCC5, ABCG2, ABHD14A, ABHD16A, ABI2, ABRACL, ABTB3, ACACA, ACAP2, ACAT2, ACE, ACHE, ACLY, ACOT7, ACSL4, ACTC1, ACTN1, ACTN4, ACTR1A, ACTR1B, ACTR2, ACTR3, ACVR1, ADA, ADAMTS13, ADCY6, ADD1, ADD3, ADH5, ADIPOQ, ADIPOR1, ADK, ADRA2A, ADSL, ADSS2, AFM, AGO1, AGO2, AGT, AGTRAP, AHCY, AHCYL1, AHNAK, AHSP, AIDA, AK1, AKAP12, AKR1A1, AKR7A2, ALB, ALDH1A1, ALDH1L1, ALDH3A2, ALDH9A1, ALDOA, ALDOC, ALOX12, ALOX15, ALPL, AMBP, AMDHD2, AMPD2, AMPD3, AMY2B, ANG, ANGPT1, ANGPTL3, ANGPTL6, ANK1, ANKDD1A, ANKFY1, ANO6, ANP32A, ANP32B, ANPEP, ANXA1, ANXA2, ANXA3, ANXA4, ANXA5, ANXA6, AOC1, AP1B1, AP2A1, AP2A2, AP2B1, AP2S1, APCS, APMAP, APOA1, APOA2, APOA4, APOB, APOC2, APOC3, APOD, APOE, APOM, APRT, AQP1, AQP3, ARF1, ARF5, ARF6, ARHGAP1, ARHGAP17, ARHGAP18, ARHGAP45, ARHGDIA, ARHGDIB, ARHGEF10, ARL15, ARL6IP5, ARMC6, ARMC8, ARPC1B, ARPC2, ARPC3, ARPC4, ARPC5, ARPC5L, ARRB1, ARRDC1, ART4, ASAP2, ASL, ASPN, ASPSCR1, ATE1, ATG2B, ATG3, ATG9A, ATIC, ATP11B, ATP1A1, ATP1B3, ATP2A2, ATP2A3, ATP2B1, ATP2C1, ATP5F1B, ATP5F1D, ATP6V0A1, ATP6V0C, ATP6V0D1, ATP6V1B2, ATP6V1C1, ATP6V1D, ATP6V1E1, ATP6V1H, ATP7A, ATP7B, ATP8A1, ATP9B, ATRAID, ATRN, AZGP1, AZU1, BAG2, BAG6, BANF1, BASP1, BCAM, BCHE, BDNF, BGN, BHMT, BIN2, BLMH, BLVRA, BLVRB, BMP1, BMP2K, BPGM, BPI, BRI3, BRK1, BROX, BSDC1, BSPRY, BST1, BST2, BTN2A1, BTN3A1, C1QB, C1QC, C1QTNF3, C1QTNF5, C1R, C1RL, C1S, C2, C2CD2L, C3, C4B, C4BPB, C5, C5AR1, C6, C7, C8A, C8B, C8G, C9, CA1, CA13, CA2, CAB39, CACNA2D2, CACYBP, CALM2, CALR, CALU, CAMK2D, CAMK2G, CAMP, CAND1, CAP1, CAPG, CAPN1, CAPN2, CAPN5, CAPZA1, CAPZA2, CAPZB, CARHSP1, CARM1, CASP3, CASS4, CAST, CAT, CAVIN1, CAVIN2, CBR1, CCAR2, CCDC6, CCN2, CCNY, CCT2, CCT3, CCT4, CCT5, CCT6A, CCT7, CCT8, CD101, CD109, CD151, CD177, CD19, CD1E, CD36, CD38, CD3D, CD40LG, CD44, CD46, CD47, CD48, CD55, CD58, CD59, CD5L, CD63, CD81, CD82, CD84, CD8A, CD9, CDA, CDC37, CDC42, CDC42BPB, CDC42SE1, CDC50A, CDH1, CDH13, CDH17, CDH5, CEMIP, CEMIP2, CEP85, CETP, CFD, CFH, CFHR4, CFHR5, CFL1, CFP, CHAD, CHI3L1, CHIT1, CHMP1B, CHMP2A, CHMP2B, CHMP4A, CHMP4B, CHMP5, CHMP6, CHORDC1, CHP1, CIAO1, CIB1, CISD2, CLCA1, CLCN2, CLCN3, CLCN4, CLDN11, CLDN5, CLEC11A, CLEC12A, CLEC1B, CLEC3B, CLIC1, CLIC2, CLIC4, CLINT1, CLIP2, CLPTM1L, CLTA, CLTB, CLTC, CLU, CMIP, CMPK1, CMTM5, CMTM6, CNDP1, CNDP2, CNN2, CNNM4, CNP, COL18A1, COL1A1, COL1A2, COL6A2, COL6A3, COLEC10, COLEC11, COMMD1, COMP, COPA, COPS3, COPS5, COPS6, COPS8, CORO1A, CORO1B, CORO1C, CORO7, COTL1, COX4I1, COX8A, CP, CPN1, CPN2, CPNE1, CPNE3, CR1, CR1L, CR2, CRISP3, CRISPLD2, CRK, CRKL, CRLF3, CRMP1, CRP, CRYL1, CSE1L, CSHL1, CSK, CSNK1G1, CSNK1G2, CSRP1, CST3, CSTB, CTPS2, CTSA, CTSB, CTSC, CTSG, CTSZ, CTTN, CUL1, CUL2, CXCR4, CYB5A, CYBA, CYBB, CYBRD1, CYFIP1, CYRIB, CYTH1, DAAM1, DAG1, DARS1, DAZAP1, DBI, DCN, DCTN1, DCTN2, DCTN3, DCTN4, DCUN1D1, DCXR, DDAH2, DDB1, DDI2, DDX3X, DEK, DERA, DHDH, DHRS7, DIAPH1, DLG3, DMBT1, DMKN, DNAJA1, DNAJA2, DNAJB1, DNAJB11, DNAJB4, DNAJC5, DNAJC7, DNASE1L1, DNM1, DNM2, DNM3, DNPEP, DOCK10, DOCK11, DPEP2, DPP3, DPP4, DPP7, DPT, DPYSL2, DSP, DSTN, DTYMK, DUSP3, DYNC1H1, DYNC1I2, DYNLL1, DYNLL2, DYNLRB1, ECHS1, ECI1, ECM1, EDC4, EEA1, EEF1A1, EEF1D, EEF1G, EEF2, EFEMP1, EFHD2, EHBP1L1, EHD1, EHD2, EHD3, EHD4, EIF1, EIF2AK2, EIF2B5, EIF2S1, EIF2S3, EIF3A, EIF3B, EIF3C, EIF3F, EIF3G, EIF3H, EIF3J, EIF3L, EIF3M, EIF4A1, EIF4E, EIF5A, EIF5B, EIF6, ELMO1, ELOB, EMB, EMILIN1, EMILIN2, EML3, ENDOD1, ENO1, ENPEP, ENPP4, EPB41, EPN1, EPRS1, EPS15, ERAP1, ERBIN, ERMAP, ERP29, ERP44, ESAM, ESD, ESYT2, ETF1, EVI2B, EVL, EXOC1, EXOC3, EXOC3L2, EXTL2, EZR, F11, F12, F13A1, F13B, F2, F8, FABP4, FAM120A, FAM177A1, FAM234B, FAM78A, FARSA, FARSB, FAS, FBLN1, FBN1, FBP1, FBXO7, FCER1G, FCGBP, FCGR1A, FCGR2A, FCGR2B, FCHO2, FCMR, FCN1, FCN2, FCN3, FES, FETUB, FGA, FGB, FGL1, FGL2, FGR, FH, FHAD1, FHL1, FHOD1, FKBP15, FKBP3, FKBP4, FLII, FLNA, FLOT1, FLOT2, FMNL1, FN1, FN3K, FN3KRP, FSCN1, FSTL1, FTH1, FTL, FYB1, G6PD, GABARAPL2, GALK1, GALNT1, GALNT2, GANAB, GAPDH, GAPVD1, GATD1, GBA1, GBE1, GC, GCA, GCLC, GCLM, GDI1, GDI2, GET3, GET4, GGH, GGPS1, GGT1, GGT5, GLG1, GLMP, GLO1, GLOD4, GLRX, GLUD1, GLUL, GMPPA, GMPPB, GMPR, GMPR2, GNA13, GNAI1, GNAI2, GNAI3, GNAQ, GNAS, GNAZ, GNB1, GNB2, GNB4, GNG11, GNG2, GNG5, GNL1, GNPDA1, GNPDA2, GOLGA7, GOLM1, GP1BA, GP1BB, GP6, GP9, GPHN, GPLD1, GPR107, GPR155, GPS1, GPSM3, GPX1, GPX3, GPX4, GRB2, GRIPAP1, GRK6, GRN, GRTP1, GSK3A, GSN, GSPT1, GSR, GSS, GSTM4, GSTM5, GSTO1, GYS1, H1-3, H2BC17, H6PD, HABP2, HBA1, HBA2, HBB, HBE1, HCK, HECTD3, HEG1, HEXB, HGS, HINT1, HMCN2, HNRNPF, HNRNPH3, HNRNPK, HOOK3, HP, HPCAL1, HPRT1, HPX, HRG, HSD17B11, HSD17B4, HSP90AA1, HSP90AB1, HSP90B1, HSPA1B, HSPA4, HSPA5, HSPA8, HSPB1, HSPD1, HSPG2, HSPH1, HTRA1, HYAL1, IAH1, ICAM1, ICAM2, ICAM3, IDE, IFI35, IGF1, IGF2, IGF2R, IGFALS, IGFBP2, IGFBP3, IGFBP4, IGFBP6, IL1RAP, IL40, ILK, INF2, INPP5A, INPP5D, INSL4, IPO9, IQGAP1, IQGAP2, ISOC1, IST1, ISYNA1, ITFG1, ITGA2, ITGA2B, ITGA4, ITGA5, ITGA6, ITGAD, ITGAM, ITGAV, ITGB1, ITGB2, ITGB3, ITIH1, ITIH3, ITIH4, ITLN1, ITM2B, ITPA, IVL, JAK1, JAM3, JCHAIN, JMJD6, KALRN, KCNA3, KCNAB2, KCP, KCTD12, KIDINS220, KIF2A, KIF5B, KLC1, KLKB1, KNG1, KPNB1, KRAS, KRT1, KRT14, KRT16, KRT17, KRT2, KRT5, KRT6A, KRT9, LAMA2, LAMC1, LAMP1, LAMTOR1, LAMTOR2, LAMTOR5, LAP3, LARS1, LASP1, LBP, LCK, LCN2, LCP1, LDHA, LEPR, LGALS1, LGALS3, LGALS3BP, LGALS8, LGALS9, LGALSL, LHFPL2, LHPP, LILRA3, LMAN1, LMAN2, LMBRD1, LMBRD2, LPA, LPCAT1, LPCAT2, LPL, LRBA, LRG1, LRP1, LRRC1, LRRC32, LRRC47, LRRC57, LSP1, LST1, LTA4H, LTB4R, LTBP1, LTF, LUM, LYN, LYPLA2, LYZ, M6PR, MACF1, MAN1A1, MAN2A1, MAN2C1, MANF, MAP1S, MAP4K4, MAPK1, MAPRE2, MARCKS, MARVELD1, MASP1, MAT2A, MAT2B, MBLAC2, MBNL1, MCAM, MDH1, ME1, MEGF8, MEMO1, MEP1A, MFGE8, MFSD2B, MGAM, MGLL, MGP, MGST2, MICALL2, MME, MMP2, MMP8, MMP9, MMRN1, MOB3C, MOGS, MPL, MPP1, MPST, MPZL1, MRC1, MRI1, MS4A1, MS4A3, MSN, MTAP, MTHFD1, MTPN, MUC3A, MVP, MYCT1, MYH10, MYH11, MYH14, MYH9, MYL12A, MYL6, MYLK, MYO1C, MYO1D, MYO1G, NACA, NAE1, NAGLU, NAMPT, NANS, NAP1L1, NAP1L4, NAPA, NAPG, NARS1, NAXD, NCAM1, NCEH1, NCK2, NCKAP1, NCKAP1L, NCSTN, NECTIN2, NEDD4, NEDD4L, NENF, NEXN, NHERF1, NHERF2, NID1, NIF3L1, NINJ1, NIT2, NKAIN3, NME2, NMRAL1, NOSTRIN, NPDC1, NPEPPS, NPTN, NPTX1, NRAS, NRBP1, NSF, NSFL1C, NT5C3A, NT5E, NUCLEOLIN, NUDC, OAF, OGT, OIT3, OLA1, OLFM1, OLFM4, OPHN1, OPLAH, ORM1, OSTF1, OXSR1, P2RX1, P2RY12, P4HB, PABPC1, PACSIN2, PAFAH1B1, PAFAH1B3, PAICS, PAK2, PAM, PANX1, PAPLN, PAPPA, PARK7, PCBP1, PCCB, PCOLCE, PCYOX1, PCYT2, PDCD10, PDCD6, PDCD6IP, PDE5A, PDGFB, PDGFD, PDIA3, PDIA4, PDLIM1, PDLIM5, PDXDC1, PEBP1, PECAM1, PEF1, PEPD, PF4, PF4V1, PFAS, PFDN5, PFDN6, PFKL, PFKP, PFN1, PGAM1, PGD, PGK1, PGLS, PGLYRP1, PGLYRP2, PGM1, PGRMC2, PHPT1, PI16, PI4K2A, PI4KA, PIBF1, PICALM, PIGR, PIK3CB, PIN1, PIP4K2A, PITHD1, PITPNB, PKHD1L1, PKM, PLA2G2A, PLAA, PLAUR, PLBD1, PLCB3, PLCG2, PLD1, PLEK, PLEKHF2, PLG, PLP2, PLPBP, PLS3, PLSCR1, PLSCR3, PLTP, PLXNA1, PLXNA2, PLXNA4, PLXNB2, PLXNB3, PLXNC1, PNP, PODXL, PON1, POSTN, PPBP, PPIB, PPIC, PPIL1, PPM1A, PPP1CA, PPP1CC, PPP1R21, PPP1R7, PPP1R9B, PPP2R1A, PPP2R5D, PPP6R1, PRDX1, PRDX2, PRDX4, PRDX5, PRDX6, PRKACB, PRKAR1A, PRKAR1B, PRKCA, PRKCB, PRKG1, PRMT3, PROC, PROS1, PRPS1, PRPSAP2, PRSS1, PRTN3, PRUNE1, PSMA1, PSMA2, PSMA3, PSMA4, PSMA5, PSMA6, PSMA7, PSMB1, PSMB10, PSMB2, PSMB3, PSMB4, PSMB5, PSMB6, PSMB7, PSMB8, PSMB9, PSMC1, PSMC3, PSMC4, PSMC5, PSMC6, PSMD10, PSMD11, PSMD13, PSMD2, PSMD3, PSMD5, PSMD6, PSMD9, PSME1, PTBP1, PTGES3, PTPA, PTPN11, PTPN23, PTPN6, PTPRA, PTPRB, PTPRC, PTPRJ, PTS, PTTG1IP, PURA, PYCR3, PYGB, PYGM, PZP, QDPR, QPCT, QPRT, QSOX1, RAB10, RAB11FIP3, RAB12, RAB14, RAB18, RAB1A, RAB1B, RAB21, RAB22A, RAB23, RAB27B, RAB2A, RAB2B, RAB31, RAB32, RAB35, RAB37, RAB3D, RAB3GAP1, RAB3IL1, RAB4A, RAB4B, RAB5A, RAB5B, RAB5C, RAB6A, RAB6B, RAB7A, RAB8A, RAB8B, RABL6, RAC1, RAC2, RAD23A, RAD23B, RALA, RALB, RANBP1, RAP1A, RAP1B, RAP1GAP2, RAP1GDS1, RAP2A, RAP2B, RAP2C, RARRES2, RARS1, RASA3, RASAL3, RASGRP2, RBP4, RDH12, RDX, RECK, REEP5, RELCH, RELN, REXO2, RFFL, RGS10, RGS19, RHAG, RHEB, RHOA, RHOC, RHOF, RHOG, RIC8A, RIDA, RNASE3, RNASE4, RNF11, RNF123, RNF13, RNF167, RNH1, ROCK1, ROCK2, RP2, RPE, RPIA, RPL10A, RPL4, RPN1, RPS21, RPS3A, RPSA, RRAS, RRBP1, RSU1, RTN4, RUVBL1, RUVBL2, S100A10, S100A11, S100A4, S100A6, S100A8, S100A9, SAA1, SAA2, SACM1L, SBSN, SCAMP1, SCAMP3, SCARB2, SCIN, SCN2A, SCP2, SCYL1, SCYL2, SDCBP, SEC13, SEC23B, SEC31A, SEC62, SELENBP1, SELL, SELP, SEMA4D, SEPTIN2, SEPTIN5, SERINC1, SERINC3, SERPINA1, SERPINA10, SERPINA3, SERPINA6, SERPINA7, SERPINB1, SERPIND1, SERPINF1, SERPINF2, SFRP1, SGTA, SH3BGRL, SH3BGRL3, SH3GLB1, SHBG, SIGLEC10, SIRPA, SKAP2, SKIC2, SKIC3, SKP1, SLA2, SLC11A2, SLC12A4, SLC12A7, SLC16A1, SLC16A10, SLC18A2, SLC1A4, SLC1A5, SLC29A1, SLC2A1, SLC2A3, SLC30A1, SLC35F6, SLC38A10, SLC38A5, SLC39A7, SLC3A2, SLC40A1, SLC43A1, SLC44A1, SLC44A2, SLC4A7, SLC7A1, SLC7A5, SLC9A6, SLC9A9, SNAP23, SNCA, SND1, SNED1, SNX12, SNX15, SNX2, SNX3, SNX5, SNX9, SOD1, SOD3, SORD, SORT1, SPARCL1, SPCS1, SPCS2, SPPL2A, SPRYD7, SPTA1, SPTAN1, SPTB, SPTBN1, SRC, SRGAP2, SRGN, SRI, SRPRB, SRSF3, SRSF8, SSC5D, SSR4, ST6GALNAC1, STAB1, STAM, STAM2, STEAP3, STIM1, STING1, STK24, STK26, STK3, STMN2, STOM, STRAP, STT3A, STUB1, STX10, STX11, STX16, STX4, STX6, STX7, STXBP2, STXBP3, SUB1, SULT1A3, SUSD1, SUSD3, SVEP1, SVIP, SYK, SYNCRIP, SYNGR1, SYTL4, TAGLN2, TALDO1, TAOK3, TAP1, TAP2, TARS1, TBC1D10B, TBC1D13, TBCA, TBXA2R, TBXAS1, TCP1, TECPR1, TEP1, TES, TESC, TF, TFG, TFPI, TFPI2, TFRC, TGFB1, TGFB1I1, THBS1, THBS4, THG1L, THOP1, THY1, TIMP3, TJP2, TKT, TLN1, TLN2, TM7SF3, TM9SF2, TM9SF4, TMC6, TMC8, TMED10, TMED5, TMED9, TMEM109, TMEM184C, TMEM245, TMEM43, TMEM63A, TMEM9B, TMOD3, TMX3, TNC, TNFAIP8, TNFRSF14, TNN, TNPO1, TNXB, TOLLIP, TOM1, TOM1L2, TOP2B, TOR2A, TOR4A, TPD52L2, TPI1, TPM1, TPM2, TPM3, TPM4, TPP2, TRAF2, TRAPPC12, TRIM58, TRIP10, TRPC6, TSC22D4, TSG101, TSKU, TSN, TSPAN14, TSPAN32, TSPAN33, TSPAN9, TTC38, TTC7B, TTR, TTYH3, TUBA1A, TUBA1B, TUBB1, TUBB2B, TUBB4B, TWF2, TXN, TXNDC5, TXNL1, TYMP, UBA1, UBA3, UBA52, UBA6, UBAC1, UBASH3A, UBASH3B, UBE2K, UBE2L3, UBE2N, UBE2O, UBE2V2, UBL4A, UBR4, UBXN6, UCHL3, UGP2, UNC13D, UROD, USO1, USP14, USP15, USP47, USP5, USP9X, UTRN, VAC14, VAMP3, VAMP7, VAMP8, VAPA, VASP, VAT1, VCAM1, VCAN, VCL, VCP, VDAC3, VIM, VMO1, VMP1, VNN1, VNN2, VPS13A, VPS25, VPS28, VPS33B, VPS35, VPS36, VPS37B, VPS37C, VPS45, VPS4A, VPS4B, VSIR, VTA1, VTI1A, VTI1B, VTN, VWF, WARS1, WASF2, WBP2, WDR1, WDR44, WDR48, WNK1, XK, XPNPEP1, XPO1, XPO7, XRCC5, YARS1, YOD1, YPEL4, YWHAB, YWHAE, YWHAG, YWHAH, YWHAQ, YWHAZ, ZBTB18, ZDHHC2, ZFAND6, ZFYVE21, ZNRD2, ZYX, ZZEF1
